Paper: PMC9174882 (part 1 of 2)
Gene lists read by software from the paper's tables and supplementary files (Rummagene). Names were converted to human gene symbols, whatever the organism studied; row order is not kept.

Column: EMMM-14-e15816-s009.xlsx-UpstreamRegulators-Upstream_Regulator
Caption: selection of upstream regulators is shown. The full set can be found in Dataset **EV4**  Dataset EV4  Click here for additional data file
Genes (477): ACTL6A, AFF4, AHR, AIP, AJUBA, AR, ARNT, ARNT2, ASCL1, ASXL1, ATF1, ATF3, ATF4, ATF6, ATN1, BACH1, BACH2, BATF, BCL11B, BCL6, BCOR, BHLHE40, BIRC2, BMI1, BRCA1, BRD4, BRD7, BTRC, CACNA1A, CASZ1, CBFA2T3, CBFB, CBX1, CBX3, CBX4, CBX5, CBX8, CCNA2, CCND1, CCNE1, CCNT1, CDC6, CDCA7L, CDK2, CDK9, CDKN1A, CDKN2A, CDKN2B, CEBPA, CEBPB, CEBPD, CEBPE, CIC, CIITA, CKS2, CLOCK, CNOT7, COMMD1, COPS5, CREB1, CREB3L4, CREBBP, CREBZF, CREM, CSF1R, CTBP1, CTBP2, CTNNB1, CUL4B, CUX1, CYLD, DAPK3, DDIT3, DHX9, DNAJB6, DNMT3A, DNMT3B, DPY30, DRAP1, E2F1, E2F2, E2F3, E2F4, E2F5, E2F6, E2F7, E2F8, EBF1, ECSIT, EED, EEF1A1, EFNA2, EGR2, EGR3, EHF, ELF4, ELL2, ELOA, EN1, EOMES, EP300, EP400, EPAS1, ERF, ERG, ESR1, ESR2, ESRRA, ESRRB, ESRRG, ETS1, ETS2, ETV3, ETV4, ETV5, EZH2, FLI1, FOS, FOXA2, FOXC2, FOXD3, FOXF1, FOXM1, FOXO1, FOXO3, FOXO6, FOXP3, FUS, GATA1, GATA2, GATA3, GFI1, GLI2, GLI3, GMNN, GON4L, GPBP1, GPS2, GTF2I, H1-2, H2AX, H2AZ1, H3C14, HDAC1, HDAC2, HDAC3, HDAC5, HDAC6, HESX1, HIC1, HIF1A, HIPK2, HIVEP3, HLX, HMGA1, HMGN1, HNF4A, HNRNPA2B1, HNRNPK, HOXA1, HOXA10, HOXA3, HOXA7, HOXA9, HOXB4, HOXC6, HOXD10, HSF1, HSF2, HTT, HUWE1, ID2, ID3, ID4, IFI16, IGF2BP1, IKZF1, IKZF3, IRF1, IRF2, IRF3, IRF4, IRF5, IRF7, IRF8, IRF9, JUN, JUNB, JUND, JUP, KAT2B, KAT6A, KDM1A, KDM4C, KDM5A, KDM5B, KLF1, KLF10, KLF11, KLF2, KLF3, KLF4, KLF5, KLF6, KLF7, KMT2D, KMT2E, LAMTOR5, LCOR, LEF1, LIN9, LMNA, LYL1, MACROH2A1, MAF, MAFF, MAFG, MAFK, MAML1, MAML2, MAML3, MAX, MBD1, MBD2, MCM2, MCM3, MCM4, MCM7, MDM2, MECOM, MECP2, MED1, MED12, MEIS1, MEN1, MITF, MMP12, MNT, MRTFA, MRTFB, MSC, MTA1, MTA3, MTBP, MTOR, MTPN, MXD1, MXD4, MXI1, MYB, MYBL1, MYBL2, MYC, MYCL, MYCN, MYOD1, NCOA1, NCOA2, NCOA3, NDN, NFAT5, NFATC1, NFATC2, NFE2L1, NFE2L2, NFIL3, NFKB1, NFKB2, NFKBIA, NFKBID, NFYA, NFYB, NFYC, NIBAN2, NKX2-1, NKX2-3, NONO, NOTCH1, NOTCH3, NR1D1, NR1H3, NR3C1, NR3C2, NR4A1, NR4A2, NR4A3, NRF1, NRIP1, NSD2, NUCLEOLIN, NUPR1, ONECUT1, ORC1, ORC2, PARP1, PARP9, PAX3, PAX5, PAX6, PAX8, PBRM1, PCGF2, PDX1, PELP1, PER1, PGR, PHF12, PHF8, PIN1, PITX2, PLSCR1, PML, POU2AF1, POU2F2, POU5F1, PPARA, PPARD, PPARG, PPARGC1A, PPARGC1B, PPP1R13L, PRDM1, PRDM16, PRKDC, PRKN, PRMT5, PRMT6, PROX1, PTH, PTTG1, PURA, RAD21, RAF1, RARA, RB1, RBCK1, RBL1, RBL2, RBPJ, RC3H2, RCAN1, RECQL, RECQL4, REL, RELA, RELB, RNF187, RNF20, ROCK2, RORA, RORC, RPRD1B, RRP1B, RUNX1, RUNX3, RUVBL1, RUVBL2, RXRA, RXRB, SATB1, SERTAD1, SHOX, SIM1, SIN3A, SIN3B, SIRT1, SIX5, SMAD1, SMAD3, SMAD4, SMAD6, SMAD7, SMARCA2, SMARCA4, SMARCB1, SMARCC1, SMARCC2, SMARCE1, SMYD1, SND1, SNIP1, SOX1, SOX11, SOX2, SOX3, SOX4, SP1, SP3, SPDEF, SPI1, SPIB, SQSTM1, SREBF1, SREBF2, SRF, SRSF1, SRSF2, SS18, STAT1, STAT2, STAT3, STAT4, STAT5A, STAT5B, STAT6, SUV39H1, TAF4B, TAL1, TBP, TBX2, TBX21, TCF12, TCF3, TCF4, TCF7, TCF7L2, TCL1A, TEAD1, TEAD2, TEAD3, TEAD4, TFAP2C, TFCP2, TFDP1, TFEC, THOC1, THRA, THRAP3, THRB, TLX1, TOB1, TP53, TP63, TP73, TRIB3, TRIM24, TRIM33, TRPS1, TRRAP, TSC22D3, TXK, URI1, USF1, USP7, UXT, VAV1, VDR, VHL, WAS, WBP2, WDR5, WT1, XBP1, XRCC5, YAP1, YBX3, YY1, ZBED6, ZBTB16, ZBTB17, ZBTB32, ZBTB33, ZBTB48, ZBTB49, ZBTB7A, ZBTB7B, ZEB2, ZFP36, ZFP90, ZFPM1, ZMIZ2, ZNF148, ZNF202, ZNF217, ZNF281, ZNF423, ZNF76

Column: EMMM-14-e15816-s002.xlsx-ThCell_GeneSigs-Activated_CD4_Angelova
Caption: q < 0.05—indicated by the vertical line. FDR Q‐values can be found in Dataset **EV2**  Dataset EV2  Click here for additional data file
Genes (35): ANLN, BRIP1, BUB1B, CCNB1, CCNB2, CCNE2, CEP55, CKAP2L, DLGAP5, DTL, E2F8, ECT2, ESCO2, EXO1, EXOC6, FBXO5, FIGNL1, HELLS, HMMR, IARS1, KIF11, KIF18A, KIF20A, KNL1, KNTC1, MAD2L1, MASTL, MTHFD2, NCAPG2, NCAPH, NEIL3, NUF2, PRC1, PSAT1, RTKN2

Column: EMMM-14-e15816-s002.xlsx-ThCell_GeneSigs-Activated_CD4_T_Cell_Charoentong
Caption: q < 0.05—indicated by the vertical line. FDR Q‐values can be found in Dataset **EV2**  Dataset EV2  Click here for additional data file
Genes (25): AIM2, BIRC3, BRIP1, CCL20, CCL4, CCL5, CCNB1, CCR7, DUSP2, ESCO2, ETS1, EXO1, EXOC6, IARS1, ITK, KIF11, KNTC1, NUF2, PRC1, PSAT1, RGS1, RTKN2, SAMSN1, SELL, TRAT1

Column: EMMM-14-e15816-s002.xlsx-ThCell_GeneSigs-Activated_Th_Cell_Cluster2_Tibbit
Caption: q < 0.05—indicated by the vertical line. FDR Q‐values can be found in Dataset **EV2**  Dataset EV2  Click here for additional data file
Genes (203): ACADM, ADD1, ADD3, AIMP2, ANAPC5, ANP32E, AQP3, ARHGEF3, ARPC5L, ASAP1, ATP1B3, ATP5F1A, BABAM1, BCL2, BMAL1, BPGM, BTLA, CARHSP1, CARS1, CASP4, CCR6, CCT2, CCT3, CCT5, CCT8, CD9, CD96, CDC123, CDC25B, CDC42SE1, CDCA7L, CLDN25, CLIP1, CLNS1A, CORO1A, CPNE7, CYP2S1, DCPS, DDB2, DDX39A, DENND2D, DFFB, DGKA, DHRS4, DIABLO, DPH5, EEF1B2, EHD3, EIF1AX, EIF3E, EIF3H, EIF3K, EIPR1, EMB, EMC9, EXOSC2, FAAH, FAM78A, FBXO27, FLNA, GDI2, GFUS, GGCT, GLB1, GLTP, GOLM1, GPR146, GPX1, GRAMD1A, GRAMD2B, GTF2I, GUCD1, HIKESHI, HSP90AB1, ICAM2, ID3, IDH2, IDH3G, IKZF1, IL17RE, IL18R1, IL6R, IL7R, ITGB1, KLF2, KLF3, KLHL6, LAMP1, LDLRAP1, LEF1, LMO4, LSP1, LYSMD2, MAPK14, MBOAT1, MBTPS1, MCRIP1, METTL14, MRPL12, MRPL58, MRPS5, NME2, NOB1, NOP16, PAICS, PCNA, PDLIM1, PIM2, PLEKHF1, PLIN3, POLE4, POLR2H, POLR3C, PPP4R3B, PQBP1, PRAMEF8, PRKCQ, PSMB6, PYCARD, QPCT, QRICH1, RAC2, RACK1, RAMP3, RANBP1, RASA3, RASGRP2, RASSF2, RECK, REXO2, RIOX2, RIPOR2, RPA1, RPL13A, RPL22L1, RPL4, RPL8, RPLP0, RPLP2, RPS11, RPS15, RPS18, RPS19, RPS2, RPS24, RPS25, RPS26, RPS5, RRP9, S1PR1, SAMM50, SATB1, SGK1, SH2D1A, SHMT2, SKP1, SLAMF6, SLC17A9, SLC20A1, SLC25A24, SLC44A2, SMPDL3A, SNX17, SPTSSA, SRPK1, SSR4, ST6GAL1, ST6GALNAC1, STIP1, STK38, SURF1, TAGAP, TBL1X, TCF7, TDRP, TENT5C, TEX10, TGFBR2, THADA, THUMPD3, TMEM176A, TMEM176B, TMEM71, TMEM9B, TNFRSF25, TRAT1, TRIB2, TWF2, TXK, TXNDC5, UNC119B, UQCRC2, VPS45, WDR12, WDR43, WDR74, XRCC6, XRN2, YIF1B, ZBTB11, ZFAND6, ZFPL1, ZNRD2

Column: EMMM-14-e15816-s002.xlsx-ThCell_GeneSigs-Central_memory_CD4_Angelova
Caption: q < 0.05—indicated by the vertical line. FDR Q‐values can be found in Dataset **EV2**  Dataset EV2  Click here for additional data file
Genes (21): ADAM19, AHNAK, AIM2, COL4A1, CYLD, DPEP2, EPHA4, FYN, IL6R, IPCEF1, KLF10, MAL, MALT1, NXN, OPTN, PLCL2, PNRC1, SMAD4, SPOCK2, TRIB2, TXK

Column: EMMM-14-e15816-s002.xlsx-ThCell_GeneSigs-TcentralMem_Bindea
Caption: q < 0.05—indicated by the vertical line. FDR Q‐values can be found in Dataset **EV2**  Dataset EV2  Click here for additional data file
Genes (34): AQP3, ATF7IP, ATM, CASP8, CDC14A, CEP68, CREBZF, CYLD, DOCK9, FOXP1, FYB1, HNRNPH1, IFT38, INPP4B, KLF12, KMT2A, MAP3K1, NEFL, NFATC3, PCM1, PCNX1, PHC3, POLR2J2, PSPC1, REPS1, RPP38, SLC7A6, SNRPN, ST3GAL1, STX16, TIMM8A, TRAF3IP3, TXK, USP9Y

Column: EMMM-14-e15816-s002.xlsx-ThCell_GeneSigs-Central_memory_CD4_T_cell_Charoentong
Caption: q < 0.05—indicated by the vertical line. FDR Q‐values can be found in Dataset **EV2**  Dataset EV2  Click here for additional data file
Genes (27): ABHD3, AHNAK, AQP3, BMI1, BZW2, CD63, COL4A1, CYLD, ELMO2, FYN, GLIPR1, GSS, IFITM2, ITGB1, ITGB2, KLF5, LSP1, NDUFB9, PGGHG, PKM, SFXN3, SIRPG, SMAD4, STX4, TRADD, VIM, XRCC6

Column: EMMM-14-e15816-s002.xlsx-ThCell_GeneSigs-Effector_memory_CD4_Angelova
Caption: q < 0.05—indicated by the vertical line. FDR Q‐values can be found in Dataset **EV2**  Dataset EV2  Click here for additional data file
Genes (14): BMI1, CASP3, CNOT10, COPB2, DARS1, EXOSC9, EZH2, GDE1, IFT74, KLF5, NDUFB9, NUP205, SHCBP1, XRCC6

Column: EMMM-14-e15816-s002.xlsx-ThCell_GeneSigs-TeffMem_Bindea
Caption: q < 0.05—indicated by the vertical line. FDR Q‐values can be found in Dataset **EV2**  Dataset EV2  Click here for additional data file
Genes (13): AKT3, CCR2, DDX17, EWSR1, EZR, FLI1, GDPD5, LTK, MEFV, NFATC4, TBC1D5, TBCD, TRA

Column: EMMM-14-e15816-s002.xlsx-ThCell_GeneSigs-Effector_memory_CD4_T_cell_Charoentong
Caption: q < 0.05—indicated by the vertical line. FDR Q‐values can be found in Dataset **EV2**  Dataset EV2  Click here for additional data file
Genes (27): ATM, CASP3, CASQ1, CAVIN2, CD300E, DARS1, DOCK9, EXOSC9, EZH2, GDE1, IL34, NCOA4, NEFL, PDGFRL, PTGS1, REPS1, SCG2, SIGLEC14, SIGLEC6, TAL1, TFEC, TIPIN, TPK1, UQCRB, USP9Y, WIPF1, ZCRB1

Column: EMMM-14-e15816-s002.xlsx-ThCell_GeneSigs-TFH_Angelova
Caption: q < 0.05—indicated by the vertical line. FDR Q‐values can be found in Dataset **EV2**  Dataset EV2  Click here for additional data file
Genes (10): B3GAT1, BCL6, CCR7, CD200, CD83, CD84, CDK5R1, FGF2, GPR18, PDCD1

Column: EMMM-14-e15816-s002.xlsx-ThCell_GeneSigs-TFH_Bindea
Caption: q < 0.05—indicated by the vertical line. FDR Q‐values can be found in Dataset **EV2**  Dataset EV2  Click here for additional data file
Genes (32): B3GAT1, CDK5R1, CHGB, CHI3L2, CXCL13, CXCR5, ELAPOR1, H4C12, HEY1, ICA1, KCNK5, LDLRAD4, MAF, MAGEH1, MRTFB, MYO6, MYO7A, PASK, PDCD1, POMT1, PTPN13, PVALB, SH3TC1, SIRPG, SLC7A10, SMAD1, ST8SIA1, STK39, THADA, TOX, TSHR, ZNF764

Column: EMMM-14-e15816-s002.xlsx-ThCell_GeneSigs-GSE11924_TFH_VS_TH2_CD4_TCELL_DN
Caption: q < 0.05—indicated by the vertical line. FDR Q‐values can be found in Dataset **EV2**  Dataset EV2  Click here for additional data file
Genes (197): ABHD8, ABI1, ACAP2, ACCS, ACP3, ACTR3, AGPAT1, AGRN, AGTPBP1, AKAP5, ALKBH6, ANGPTL1, ANXA3, AP4E1, APLP2, APOBEC1, APOE, ARAP1, ARID4A, ARNT, ARPC3, ASAH2, ASB3, ATG10, ATP2B1, ATXN7L3, B3GALT4, B4GALT1, BAG3, BCL2A1, BRAF, BTBD6, CABLES2, CAPZB, CARF, CASP4, CAST, CBX4, CCDC12, CCDC82, CCDC97, CCNT1, CCS, CD6, CEP97, CHD1, CHD8, CHIC1, CHMP1B, CNEP1R1, CNOT4, CORO1A, CPE, CRBN, CREBBP, CRMP1, CSPP1, CTSG, CXorf38, DCLK2, DCP1B, DIS3L2, DNTTIP1, DPY19L3, EMSY, ERBB3, FAM110A, FAM53C, FHIP1A, FHIT, GADD45A, GALNT2, GBA2, GBP4, GNAI3, GNG4, GPR108, GPR137, GPR84, HIGD2A, HIPK2, HNRNPUL1, ICAM2, ICOSLG, IFIT3, IGF1R, IPMK, IQGAP1, KCTD18, KIF13B, KMT2D, LGMN, LTB, LYN, MACC1, MAEA, MAN1C1, MAP2K7, MAP3K14, MAP4K3, MAPK8, MBD1, MCM3AP, MCM9, MCOLN1, MEST, MFAP3, MON1B, MRGBP, MX2, MYH9, MYL6, NAIF1, NBR1, NDRG3, NDUFAF3, NEURL4, NFIA, NMRK1, NPNT, OPA3, ORAI2, OSBPL3, PCMTD1, PEAR1, PEF1, PEX26, PGAP6, PINK1, POLG2, POLR2A, PPM1K, PQBP1, PTPRO, RAB33B, RANBP10, RAPGEF6, RAVER1, RBM39, RC3H2, RDH5, RFX3, RIC1, RILPL2, RNPEPL1, RPH3AL, SCAF8, SEC22C, SEC24B, SECISBP2L, SETDB2, SF1, SFI1, SLC35A5, SLC9A8, SLK, SLU7, SMTN, SP1, SPATA2, SPRED2, ST8SIA1, STRADA, SUFU, SUN2, SUOX, TADA3, TBC1D1, TBC1D22A, TCIRG1, TDRD3, TMEM50A, TOR3A, TPR, TRIR, TRRAP, TTC33, TTLL3, UAP1L1, UGCG, UNC45A, USP21, USP3, VAMP2, VRK3, WBP1, WDTC1, WWOX, ZBTB48, ZFAND2A, ZFTRAF1, ZFYVE1, ZNF384, ZNF408, ZNF551, ZNF646, ZSCAN26

Column: EMMM-14-e15816-s002.xlsx-ThCell_GeneSigs-GSE11924_TFH_VS_TH1_CD4_TCELL_UP
Caption: q < 0.05—indicated by the vertical line. FDR Q‐values can be found in Dataset **EV2**  Dataset EV2  Click here for additional data file
Genes (196): ABI1, ABRAXAS2, ADCY7, ADH1C, AGPAT1, AKR1B1, AP1G2, ARAP1, ARHGEF7, ARID4A, ARL8A, ATE1, ATF7IP, ATXN7L3, B4GALT7, BAX, BAZ2B, BCL9L, BLCAP, BLTP1, BRPF1, CABLES1, CAMK2B, CAPNS1, CARF, CC2D1B, CCDC88B, CCDC97, CCNL1, CDC14B, CEP95, CNOT3, COG4, CRTC1, CYP2S1, DCAF4, DDX60, DEPDC5, DMAC2, DTX1, EGLN2, EI24, EID1, ENTPD5, EPC1, ESS2, EXOC7, EZH1, FAM219A, FAS, FBRS, FBXL20, FBXW4, FBXW5, FBXW8, FCRL1, FCSK, FHIP2B, FXR2, GABARAP, GALNT6, GIMAP6, GLG1, GLS2, GPR108, GRINA, HDAC7, HERPUD2, HGS, HLA-B, HOMER1, HP1BP3, HPCAL1, HSF1, IFT122, ILRUN, ISY1, ITGA10, KDM2B, KIF13A, KLHL20, LIMD2, LNX2, MAEA, MAN1C1, MAP3K11, MAP3K14, MAPKBP1, MDM4, MEF2D, MMP9, MPHOSPH9, MX2, MYH9, NAPRT, NBEAL1, NBR1, NCLN, NELFA, NEURL4, NFATC2IP, NISCH, NMI, NNT, NPEPL1, OPA3, PACS1, PARD6G, PBRM1, PCMTD1, PCNX1, PDCD4, PDCD7, PDXDC1, PEAR1, PFN1, PHF20L1, PIP5K1C, PLBD2, PLGRKT, PPIG, PPME1, PPOX, PPP1R21, PRCC, PRKX, PRPF6, PRR14L, PTBP1, RAB27A, RAB3GAP1, RABGAP1, RALGPS2, RASGRP2, RBM43, RC3H2, RDH5, RPH3AL, RPS10, RPS6KA2, RPTOR, SACS, SCAF8, SCRIB, SECISBP2L, SLC16A5, SLC35C1, SLC4A10, SLC71A1, SNAPC2, SP1, SPRED2, SRRM2, ST3GAL2, ST6GALNAC3, STING1, STK11IP, STRADA, SYNJ2, TADA3, TBC1D20, TCHP, TENT4A, THUMPD2, TMEM101, TMEM106A, TMEM87B, TPR, TRAF2, TRIM41, TRPV2, TTLL3, UBR1, UGCG, UGGT2, UNC45A, UNC5CL, UNKL, UPF2, URM1, WASHC1, WDR82, WDR83OS, YEATS4, ZBED6, ZBTB40, ZBTB42, ZC3H18, ZC3H3, ZC3H7A, ZFYVE1, ZMYM2, ZNF384, ZNF646, ZNF687, ZUP1

Column: EMMM-14-e15816-s002.xlsx-ThCell_GeneSigs-GSE21379_TFH_VS_NON_TFH_CD4_TCELL_UP
Caption: q < 0.05—indicated by the vertical line. FDR Q‐values can be found in Dataset **EV2**  Dataset EV2  Click here for additional data file
Genes (197): ACTR3B, ALDH2, ANKRD12, APBB1IP, ARGLU1, ARHGDIG, ARL2BP, ATF7IP, ATP12A, B3GALT5, BAG4, BAZ2A, BCL11A, BTRC, C1orf198, C3orf62, CAMK1D, CAMSAP1, CCDC171, CCDC25, CCDC88C, CD44, CDK20, CDKN2C, CEP126, CEP164, CFAP184, CHD8, CIRBP, CLDN10, COX16, CPXM1, CTCF, CWC22, CYLD, CYP2R1, DCAF12L1, DCDC2B, DCTN6, DDX3Y, DDX4, DDX42, DGKI, DLX2, DMWD, DNAH8, DPP4, DPYS, EAF2, ECT2, EEF1A2, EGF, EID2, EIF1AD, EXOC6, FAM13B, FAM169A, FAM174B, FAM184A, FGFR1OP2, FIGNL1, FRYL, FYB1, GBP6, GGA3, GJA3, GOLM2, GPR174, GRM3, GSTA5, H3C4, HAO1, HAVCR1, HEPACAM2, HILPDA, HLA-B, HMGXB4, HOXB1, HOXB13, IGF2R, IKZF1, IL17RA, IL31RA, IMMP2L, INSIG1, INSL5, INSYN2B, INTS6, IVNS1ABP, JADE2, JMJD1C, KIF16B, KLHDC8B, KMT2C, KMT5B, LCOR, LIPT2, LMO2, LONRF1, MAFK, MFSD8, MKRN1, MKRN3, MOB4, MPPED2, MSL2, MTDH, MTERF2, MYOG, NDFIP1, NIPAL3, NOTCH2, NSD3, OASL, OGA, OLAH, OSBPL3, OTUD1, PAIP2, PDS5A, PGM2L1, PITPNC1, PPM1E, PRKAR2A, PRM3, PRRT1, PRSS37, PTPDC1, RAB33A, RAG2, RBAK, RC3H2, RESF1, REV3L, RFX7, RNF11, RNF14, RNF19A, RSF1, SAMD9L, SERINC1, SERPINB9, SETD3, SFR1, SH3YL1, SHC3, SIMC1, SLC25A40, SLC38A9, SMS, SNX29, SORCS2, SOX30, SPACA1, SRCAP, ST8SIA2, SVIP, SYN3, SYNE1, TENM2, TEX11, TFDP2, TIMP2, TMEM35A, TMEM74, TMT1A, TNS1, TOB1, TP53BP2, TPH2, TPST1, TRAF3IP2, TRAPPC12, TRPV2, TTC33, TULP4, UMODL1, UNC119B, UNC5CL, UNKL, UPF2, USP42, UTP23, UTY, VEGFA, VPS13A, WDR35, WDR44, XRCC6, ZCCHC18, ZCCHC2, ZFR, ZGRF1, ZKSCAN1, ZNF236, ZNF512B, ZNF600

Column: EMMM-14-e15816-s002.xlsx-ThCell_GeneSigs-T_follicular_helper_cell_Charoentong
Caption: q < 0.05—indicated by the vertical line. FDR Q‐values can be found in Dataset **EV2**  Dataset EV2  Click here for additional data file
Genes (36): ADA2, B3GAT1, BCL6, CD200, CD83, CD84, CDK5R1, CEBPA, CHST12, CLEC10A, CLEC4A, CLIC3, CSF1R, CTSS, DPP4, FGF2, GPR18, IVNS1ABP, KIR2DL2, LGMN, LRRC32, MC5R, MICA, NCAM1, NCR2, NRP1, PDCD1, PDCD1LG2, PDCD6, PRDX1, RAE1, RAET1E, SIGLEC7, SIGLEC9, SYNM, TYRO3

Column: EMMM-14-e15816-s002.xlsx-ThCell_GeneSigs-GSE24574_BCL6_HIGH_TFH_VS_NAIVE_CD4_TCELL_UP
Caption: q < 0.05—indicated by the vertical line. FDR Q‐values can be found in Dataset **EV2**  Dataset EV2  Click here for additional data file
Genes (194): ABCC10, ABR, ACAA1, ACR, ADCY9, ADRA1A, AIF1, AIP, ALDH2, ARID4B, ASIC1, AUH, BLM, BMPR1B, CA11, CAPN1, CCDC57, CCR8, CCT6B, CD300C, CDC25B, CDH2, CDH22, CDH3, CHRDL1, CIZ1, CPB1, CPZ, CTSH, CTSK, CTSW, CXCL12, CXCR4, CXCR6, DDIT3, DGCR2, DHCR7, DIO2, DNAJB1, DNAJB2, DNM3, EDN2, EIF3G, EN2, ERC1, ESR1, FAM161A, FCHO1, FCHSD2, FGFR1, FLOT2, FLRT1, FNTB, FOXO4, FXYD3, GABARAPL1, GATAD1, GLYAT, GPC4, GPI, GPSM2, GRHPR, GUCA2A, GUCY2F, GYPB, H1-4, H2AC17, H2BC10, H4C2, HDAC6, HDGF, HIPK2, HPGD, ICAM3, ID2, IFIH1, IL11RA, IMPDH1, INS, INSL4, IRF3, ITGA2B, ITGB2, ITIH4, JUNB, KAT2A, KAT7, KCNJ12, KCTD2, KDELR3, KLF5, KRT20, LPAR2, LRCH1, LTA4H, LTB4R, MAN2B2, MAP3K9, MAP4K2, MAPK3, MED24, MFGE8, MFNG, MICA, MMP3, MPZL1, MT2A, MUC1, MYH11, MYL2, MYOC, NAGLU, NBAS, NCAPD2, NCKIPSD, NPY2R, OPRK1, OR2B6, OXT, PADI2, PAPSS2, PARN, PCBP3, PCDH7, PDCL, PDE6B, PER1, PFKL, PHKG2, PIAS3, PIEZO1, PIM1, PIM2, PIP4K2B, PLA2G4C, PLA2G6, PLD3, PLIN1, PLXNB3, PPEF2, PPP2R5D, PRDM1, PRG4, PRKACG, PYGM, RALYL, RASA3, RBM38, RECQL5, RGS1, RPL14, RPS14, RRP8, SC5D, SCN7A, SEC14L2, SEC31B, SIGLEC6, SIK1, SIRPA, SIT1, SLC29A2, SMR3B, SOX4, SPDEF, SPP2, TAOK3, TBC1D9B, TFAP4, THBD, THEMIS2, THRA, TKT, TMSB10, TNFAIP3, TPM2, TPX2, TRAF3IP2, TRANK1, TREX1, TRIB2, TSN, TXNIP, TYR, UBA7, ULK2, UQCR11, VPS11, WWOX, XDH, ZBTB25, ZMYM3, ZNF101, ZNF500

Column: EMMM-14-e15816-s002.xlsx-ThCell_GeneSigs-GSE24574_BCL6_LOW_TFH_VS_NAIVE_CD4_TCELL_UP
Caption: q < 0.05—indicated by the vertical line. FDR Q‐values can be found in Dataset **EV2**  Dataset EV2  Click here for additional data file
Genes (196): ABI2, ACADVL, ACTR1B, ADGRE5, ADM, ADORA2A, AGT, ALDH1A1, ALDH1B1, AMPD2, APOB, APOBEC3B, APOBEC3G, ARAP1, ARHGAP44, ATOX1, BCAT2, BICRAL, BLZF1, BRME1, BTRC, C1orf21, CACNB2, CASP2, CBX5, CCND1, CD52, CD5L, CD72, CD81, CDK2AP2, CNOT9, COG2, COX6C, CX3CR1, CXCL2, CXCL3, CYB5R3, CYC1, CYP4F2, DBI, DCTN3, DDIT4, DNAJC9, DNTT, DUSP5, ECI1, ECPAS, EHMT2, ELOVL2, EPHB6, ESRRA, FAM53B, FAP, FBXO46, FCER1G, FGFR1, GADD45A, GALNT2, GATA6, GDF10, GNG4, GNRH1, GPR4, GRM7, GSS, GTF2H2, GTPBP6, GUSB, GYPC, H3-3B, HBD, HDGF, HOPX, HOXB2, HS2ST1, ICOS, ID3, IFNAR1, IFNGR2, IL12B, IL16, INPP5A, IPO9, IRF7, ISG15, ITGB7, IVD, JADE3, KCNJ8, KSR1, LASP1, LCN1, LDAF1, LDB1, LDHC, LIG1, LOXL1, LRP10, MAD1L1, MAGEB2, MAPKBP1, MARCHF2, MARCO, MATN4, MEN1, MEST, MICAL3, NDP, NDUFA6, NDUFS8, NINJ1, NME5, NTS, OS9, PAFAH1B3, PC, PCCB, PDGFRL, PDXDC1, PELP1, PF4V1, PHKG1, PITPNM1, PLOD3, PNLIPRP2, POP7, POU2F2, PPIF, PPIL2, PPP6R2, PRKAA2, PSMD5, PTEN, PTTG1, R3HDM1, RAB13, RAD51, RARG, RASSF9, RBM17, RBM4B, RBM5, RGS10, RGS14, RGS2, RNF139, ROS1, RPL21, RPP30, RRP8, RTN2, RUNX3, S1PR4, SCCPDH, SCRIB, SELE, SEPHS2, SH3BP5, SH3GL2, SIVA1, SIX1, SLC16A3, SLC19A1, SLC5A2, SMPD2, SMS, SP4, SPG7, SPTA1, SRSF6, STAT2, SULT1A1, TAP1, TCAF1, TCFL5, TFAP4, TGIF2, TIMELESS, TMEM97, TNFAIP1, TNFRSF1B, TNPO2, TRAF1, TUBB2A, TXNL4A, UHRF2, UNC13A, UQCRFS1, VAC14, VILL, WASF1, WNT8B, YIPF1, ZNF140, ZNF165

Column: EMMM-14-e15816-s002.xlsx-ThCell_GeneSigs-Th2_Angelova
Caption: q < 0.05—indicated by the vertical line. FDR Q‐values can be found in Dataset **EV2**  Dataset EV2  Click here for additional data file
Genes (25): ASB2, CALD1, CCR2, CSRP2, DAPK1, DLC1, DNAJC12, DUSP6, GATA3, GNAI1, HTR2B, LAMP3, NRP2, OSBPL1A, PDE4B, PHLDA1, PLA2G4A, RAB27B, RBMS3, RNF125, SIGLEC10, SKAP1, SMAD2, TMPRSS3, UBASH3A

Column: EMMM-14-e15816-s002.xlsx-ThCell_GeneSigs-Th2_Bindea
Caption: q < 0.05—indicated by the vertical line. FDR Q‐values can be found in Dataset **EV2**  Dataset EV2  Click here for additional data file
Genes (26): ADCY1, AHI1, ANK1, BIRC5, CDC25C, CDC7, CENPF, CXCR6, DHFR, EVI5, GATA3, GSTA4, HELLS, IL26, LAIR2, LIMA1, MB, MICAL2, NEIL3, PHEX, PMCH, PTGIS, SLC39A14, SMAD2, SNRPD1, WDHD1

Column: EMMM-14-e15816-s002.xlsx-ThCell_GeneSigs-Th2_Stubbington
Caption: q < 0.05—indicated by the vertical line. FDR Q‐values can be found in Dataset **EV2**  Dataset EV2  Click here for additional data file
Genes (113): ABHD14B, ACOT11, ADAMTSL3, ADAMTSL4, ADK, AK2, ARL6IP5, ATF5, ATP1B3, ATP2A3, B3GALT5, BATF, BBS9, BCAM, BMP7, CACNA1C, CALCRL, CNR2, COL6A2, CORO7, CPEB1, CST7, CTSE, DOK2, ECM1, EMILIN1, EML1, EPAS1, EPHA2, FBXO17, FBXO27, FCGRT, FOCAD, GATA3, GLIPR2, GNA15, GPM6B, HPGDS, HS1BP3, HUNK, ICOSLG, IFI30, IL4, IL4R, ITGA7, ITGB3, KLK8, KREMEN2, KRT18, LGMN, LHFPL6, LIMD1, LPCAT4, MAN2B1, MAP2, MAPRE2, MBOAT1, MCTP1, MIA2, MICALL2, MT-ND1, MTA2, MYO6, NFIL3, NFX1, NRROS, OIT3, P2RX7, PAXBP1, PHLDB1, PLIN3, PLXNA1, PMM2, PPP2R3A, PPP2R5A, PPP3CC, PRKCZ, PROS1, PTGIR, RAB19, RAB3A, RAP1B, RAPSN, RASGRP4, RNF19B, RPL30, SELENOP, SEMA4F, SFT2D2, SGSH, SLC35H1, SLC37A3, SLC39A6, SLC41A2, SLC4A4, SLC4A7, SLC9A6, SLCO4A1, ST8SIA4, SV2C, TANC2, TCN1, TENT5A, TEP1, TMEM41B, TNFSF13B, TRAT1, UBL3, UNC80, WDFY2, WFIKKN2, WTAP, XPC

Column: EMMM-14-e15816-s002.xlsx-ThCell_GeneSigs-Th2_Cluster4_Tibbit
Caption: q < 0.05—indicated by the vertical line. FDR Q‐values can be found in Dataset **EV2**  Dataset EV2  Click here for additional data file
Genes (233): AAMDC, ABHD14A, ABI1, ACAA2, ACP6, ACVR2A, ADAM8, ADCK5, AFF4, ANXA5, APRT, ARG1, ARL1, ARL4A, ASH2L, ATP5IF1, BAD, BAIAP2, BHLHE40, BLCAP, BTG1, CAPG, CASS4, CCDC50, CCND2, CCR8, CD200R1, CD3G, CD40LG, CD44, CD52, CD69, CD82, CD8B, CDC50A, CEPT1, CERS5, CETN2, CHST12, CIB2, CISH, CMPK1, CNIH1, COQ2, COTL1, COX19, CRCP, CREM, CRIP1, CRIP2, CSF1, CXCR6, CYFIP1, CYP51A1, CYSLTR1, DEGS1, DENND5A, DIPK1A, DRG2, DUSP6, DYNC1LI1, ECH1, EEF1E1, EGR1, EHBP1L1, ELL2, ELOVL5, ENDOD1, EPAS1, ERO1A, ETFB, F2R, FAR1, FARSA, FDX1, FGL2, FOS, FUNDC2, GALNT1, GATA3, GCLC, GDAP2, GLIPR1, GMDS, GNA15, GNB4, GPR171, GSN, GUK1, H1-2, HLF, HMGCR, HMGCS1, HNRNPAB, HSPA4, HSPA5, ICOSLG, ID2, IGFBP7, IGSF8, IL13, IL17RB, IL18RAP, IL33R, IL4, IL5, IL6, IL9R, IMPA2, INPP5K, JAK2, JUNB, KDELR1, KLF10, L1CAM, LDHA, LGALS1, LGALS3, LGALS3BP, LIG1, LITAF, LMAN1, LMNA, LTB4R, LXN, LY6G5B, LYN, LZTFL1, MBOAT7, MCUB, MNS1, MRPL20, MRPL33, MRPL36, MSMO1, MVK, MYADM, NAGK, NCEH1, NDFIP1, NDUFV1, NEURL3, NFKB1, NRP1, NT5C3A, ORC6, OSBPL5, P4HB, PADI2, PAXBP1, PCMT1, PDCD1, PDCL, PDIA3, PLAC8, PLD3, PLIN2, PLK3, PLP2, PMPCB, POP5, PPARG, PRADC1, PRELID2, PRELID3B, PRNP, PROS1, PRXL2A, PSAT1, PSMA1, PSMC2, PTCD3, PTMS, RALY, RAMP1, RB1, RBBP7, RBFA, RBPJ, REXO2, RGCC, RGS1, RGS2, RNF11, RNF128, RNF135, RTCA, RTCB, RTN3, S100A11, SAMSN1, SCAMP2, SDF2, SEPTIN7, SERINC3, SH3BGRL3, SKAP1, SLC25A17, SLC25A4, SLC52A2, SNRNP25, SNX12, SORL1, SPCS3, SQLE, STX12, SUOX, TAGLN2, TM2D2, TMEM128, TMEM238, TMEM64, TMSB4X, TNFAIP3, TNFSF11, TOGARAM1, TPI1, TSC22D3, TSG101, TSPAN13, TSPAN31, TTC3, TTC39C, TUSC3, UBE2L6, UHRF2, VAPA, VDR, VIPR2, ZAP70, ZCCHC10, ZCCHC9, ZYX

Column: EMMM-14-e15816-s002.xlsx-ThCell_GeneSigs-GSE14308_TH2_VS_NAIVE_CD4_TCELL_UP
Caption: q < 0.05—indicated by the vertical line. FDR Q‐values can be found in Dataset **EV2**  Dataset EV2  Click here for additional data file
Genes (198): ACACA, ACAT1, AIMP2, AK3, ANAPC2, ANTKMT, APOA2, ASCC1, ATF5, ATP6V1G1, B9D2, BAP1, BCAP31, BORCS7, BRF2, BSPRY, BUB3, CA9, CASP6, CAV2, CBX6, CCL24, CCT8, CD52, CDIN1, CEP72, CHP1, CHURC1, CISD3, CIT, CNOT11, COL4A1, COPS5, COX19, CTPS1, CUL2, CUL4A, DCUN1D5, DDX3X, DEPP1, DUSP1, EIF2AK1, EMC10, ERCC6L, ERRFI1, FADS1, FBXO25, FBXO34, FKBP5, FLOT1, FMO2, FSTL3, GAA, GALC, GAS2L1, GCNT1, GINS4, GJA4, GMPR2, GOLT1B, GPR174, GPRASP3, GRIK4, HMGN3, HNRNPK, HOXA5, HOXA7, HPGDS, HS2ST1, IFT74, IL7, IL9R, INHBA, INTS5, ITGB3BP, KCNJ8, KCTD20, KDM8, KIAA1549L, KIF14, KRT17, KRT18, KYAT3, LFNG, LGALS7, LONRF3, LRRC59, MAP3K10, MEN1, METTL15, METTL5, MIB1, MOSPD2, MRPS25, MTMR2, MTMR9, MVD, NASP, NBEA, NDN, NDUFB5, NDUFS5, NDUFV1, NEK7, NID2, NRROS, NSA2, NUP205, NUPR1, OPTN, OXSR1, PAICS, PBDC1, PCNA, PCYT1A, PDZD11, PGK2, PGPEP1, PHTF2, PIK3AP1, PLXNA1, PLXND1, PNO1, POC5, POLD1, PPIA, PROSER2, PRSS22, PSMA3, PSMB2, PSMD1, RAD17, RALA, RBIS, RBM8A, RCL1, RER1, RETSAT, RIOX2, RND3, RPAP2, RPS6KC1, RRAGC, RRS1, RUVBL1, SAAL1, SAP30BP, SCD, SCFD1, SDHC, SLC10A3, SLC16A6, SLC29A1, SLC35D4, SNRPB, SOX9, SPNS3, SPRY2, SRA1, SRSF1, SRSF9, SRXN1, SSRP1, SSX2IP, ST3GAL4, STMP1, STT3B, STX11, SUMF1, SURF1, SYNE3, TAF11, TDRD7, TENT4A, TEP1, TMEM143, TMEM231, TMEM86A, TRIM35, TRIM46, TTLL1, TTLL11, UBL4A, UBL5, USP5, UTP3, VAT1L, VCP, VCPKMT, VMA12, VPS4B, VPS53, VTI1A, YME1L1, YWHAH, ZC2HC1A, ZNF14, ZNF800

Column: EMMM-14-e15816-s002.xlsx-ThCell_GeneSigs-Type_2_T_helper_cell_Charoentong
Caption: q < 0.05—indicated by the vertical line. FDR Q‐values can be found in Dataset **EV2**  Dataset EV2  Click here for additional data file
Genes (29): ASB2, BIRC5, CDC25C, CDC7, CENPF, CSRP2, CXCR6, DAPK1, DHFR, DLC1, DNAJC12, DUSP6, EVI5, GATA3, GNAI1, GSTA4, HELLS, IL26, LAIR2, LAMP3, NRP2, OSBPL1A, PDE4B, PHLDA1, PLA2G4A, RAB27B, RBMS3, RNF125, TMPRSS3

Column: EMMM-14-e15816-s002.xlsx-ACTIVATED_CD4_ANGELOVA-PROBE
Caption: q < 0.05—indicated by the vertical line. FDR Q‐values can be found in Dataset **EV2**  Dataset EV2  Click here for additional data file
Genes (33): ANLN, BRIP1, BUB1B, CCNB1, CCNB2, CCNE2, CEP55, CKAP2L, DLGAP5, DTL, E2F8, ECT2, ESCO2, EXO1, EXOC6, FBXO5, FIGNL1, HELLS, HMMR, KIF11, KIF18A, KIF20A, KNTC1, MAD2L1, MASTL, MTHFD2, NCAPG2, NCAPH, NEIL3, NUF2, PRC1, PSAT1, RTKN2

Column: EMMM-14-e15816-s002.xlsx-TH2_BINDEA-PROBE
Caption: q < 0.05—indicated by the vertical line. FDR Q‐values can be found in Dataset **EV2**  Dataset EV2  Click here for additional data file
Genes (23): ADCY1, AHI1, ANK1, BIRC5, CDC25C, CDC7, CENPF, CXCR6, DHFR, EVI5, GATA3, HELLS, LIMA1, MB, MICAL2, NEIL3, PHEX, PMCH, PTGIS, SLC39A14, SMAD2, SNRPD1, WDHD1
